Paper: PMC12821085
Gene lists read by software from the paper's tables and supplementary files (Rummagene). Names were converted to human gene symbols, whatever the organism studied; row order is not kept.

Column: media-2.xlsx-2_Prioritised_genes_multiCOGS-Unnamed_0
Genes (323): ARFRP1, C1orf141, CD6, NCF4, PTPN2, CCR7, FAM177A1, SLAMF8, HGFAC, PPP2R3C, GPR65, RAPGEF3, IKZF1, LTBR, IL1R2, CCDC88B, IL15RA, DACT3, IL17REL, TNFSF18, EBLN2, CPT1C, CCR5, CYFIP2, LSP1, PNMA8A, NEK9, F12, THEMIS, HECTD4, SOX6, SLC26A3, MYC, SLC48A1, SPTLC2, JAK2, CH25H, ICOS, ITGAL, CFL1, MRPL33, EDN3, IL7R, PTGIR, TBC1D1, NXPE1, LCMT1, KCP, NEXN, NKD1, IL10, INAVA, DDC, RPAP3, HPSE, SALL4, VIPAS39, BTN2A2, ERAP2, TAGAP, PRKD2, HELZ2, GPR35, BTN3A2, RNF186, OAZ3, C7, GTF3C1, CCND3, FOSL2, IFITM2, MRPL9, VMP1, RGS1, RORC, PCBP3, ERG, TNFRSF6B, SLC39A8, NEMP1, FCMR, RAD51B, PPBP, INO80D, ICAM3, FCGR3A, GNA15, DLD, ANXA1, THEM5, DGKG, IGFL2, IL33R, LMAN2, TAX1BP1, TRIM46, TSPAN14, SELL, CD274, DHODH, HOXA11, TNFSF4, USP49, SLC34A1, TFF2, PKD1, HDAC7, NR4A1, BCL6, MUS81, GPR183, ZBTB38, SLC9B2, CUL1, PHF19, TNFRSF8, SPRY4, BCL11B, GPR22, IL19, RBPJ, GCNT2, PTPRK, PTH2R, AHSA1, UBAC2, GATA3, SIGLEC6, TMPRSS3, RGS2, TSC22D1, ABCG1, KXD1, TNP2, SESN1, METTL4, SATB1, FDX2, PIGV, PPP5C, TMEM109, MED7, POGZ, OPRL1, RMI2, UBE2F, MMEL1, TLR1, GNGT2, PTGER4, GADD45A, MACF1, C6orf58, DOCK8, ZFAND6, IL1R1, RIPK2, PSMA6, TNFSF15, NSMCE1, NOD2, TGFBR2, PRDM1, IL18R1, IL23R, TMED10, SBNO2, BCL2A1, BATF, SNX27, IRF8, TMEM132A, ITGA4, IQGAP2, TNNT3, IL2RA, BRD7, TYK2, CISD2, NRCAM, NUCB2, KLHL31, IFNGR2, FYB1, YDJC, CGN, C1orf74, HOXB2, RGS19, CIITA, MTCL3, ARID1B, SLC12A5, CREM, PRR7, TOMM6, TRAF3IP3, KRTCAP2, TDRKH, MRPL4, ATP6V0A1, IQCB1, PEX13, KDM8, SLC49A4, VNN2, IL21R, ITK, ICAM1, DOCK9, GSTCD, TOMM20, NANS, HIBADH, S100A10, PRICKLE4, IL17A, IRF6, TNFRSF14, GOLGB1, APOBEC3C, PRORP, BYSL, TAF8, TLR10, TRIM14, SRP54, GALC, CCR4, SMAD3, IL12RB2, PLCG2, TCF4, RGS13, TOR3A, IL18RAP, ICAM4, KLRB1, AOAH, CLN3, ATP6V1G3, BDH2, ACVRL1, CD28, PTPN22, METRNL, FRS3, FOS, OR2A4, ZHX3, COL4A2, HCLS1, TUFT1, CCR6, HORMAD1, RPL37, NUPR1, IRF1, ABL2, RBM6, BTN2A1, UBE2V1, PTPRC, PPP2R1B, CCR2, TFF1, GNPDA1, UBASH3A, STAT6, FLVCR2, RO60, PRRG2, NDC80, RBM17, PAX8, MUC1, ID2, MAP3K8, CAMK2G, CD244, ALDH5A1, TBL1XR1, PFKM, CARD9, NFKB1, FOXP1, NEK5, TNFSF8, RNF217, UBE2D3, INSL6, ZFP36L1, NEMF, KIAA0408, RGS14, NDUFS1, SLC1A5, ZNF717, EAF2, TXLNB, COQ8B, NOG, CD247, CYLD, GPR18, FCGR2A, GARIN3, EOGT, LNPEP, BTN3A1, LGALS8, UTP25, DYNC1I2, MCM3, HR, ATG16L1, SH2B3, ADCY7, MED20, MIX23, MMP9, KAZN, PUS10

Column: media-2.xlsx-2_Prioritised_genes_multiCOGS-Unnamed_1
Genes (324): PRKD2, MAP3K8, RBPJ, ERAP2, CYFIP2, TGFBR2, TNFRSF14, ADCY7, RPAP3, ZFAND6, KLRB1, RBM17, KXD1, SLAMF8, LCMT1, POGZ, CCR5, THEM5, ALDH5A1, IGFL2, RAD51B, RIPK2, GNA15, RMI2, FDX2, RGS1, CIITA, TMPRSS3, DACT3, NDC80, SOX6, INO80D, YDJC, SATB1, LGALS8, RGS2, PTPRC, C1orf74, IFNGR2, GNGT2, MCM3, ZBTB38, SESN1, INSL6, RGS14, S100A10, RGS19, EAF2, SIGLEC6, TOMM6, MED7, FOXP1, IL2RA, RGS13, PLCG2, CGN, RNF186, MUS81, ITGA4, NCF4, NDUFS1, PSMA6, THEMIS, HOXA11, GPR183, MIX23, NUPR1, CD274, TOR3A, F12, CCR4, MYC, HECTD4, TNFSF18, DOCK8, ID2, CLECL1, PIGV, USP49, MED20, CD28, PRDM1, FCGR3A, KCP, MRPL4, TAGAP, NEK5, CCDC88B, BCL6, DHODH, CD247, ICAM4, PTGER4, GSTCD, ZHX3, ITGAL, GNPDA1, NEXN, VMP1, IL17REL, ACVRL1, C7, EOGT, TSPAN14, ZFP36L1, SLC48A1, MMEL1, SRP54, CD6, BYSL, SLC49A4, MRPL9, MRPL33, SPTLC2, CH25H, IFITM2, ANXA1, SMAD3, RAPGEF3, UBE2F, ARID1B, NEK9, UBE2V1, C1orf141, VNN2, NUCB2, TNFRSF8, IL1R2, SLC39A8, TNNT3, CD244, GPR22, TLR1, SPRY4, PTPN22, IL33R, PHF19, FCGR2A, ATG16L1, CYLD, DDC, SALL4, TYK2, AHSA1, ARFRP1, TRIM14, BTN3A2, IL12RB2, JAK2, CCND3, NRCAM, TFF2, BCL11B, INAVA, NR4A1, MACF1, NEMP1, IL21R, SELL, NFKB1, COQ8B, SH2B3, UBASH3A, CCR7, STAT6, METRNL, HELZ2, TAF8, IL7R, IL10, KIAA0408, CUL1, PEX13, RORC, BTN2A1, BATF, IRF1, PPP2R3C, BTN3A1, SBNO2, CLN3, ZNF717, TRIM46, TSC22D1, TMEM132A, CFL1, TNFSF4, OAZ3, CCR2, GTF3C1, PAX8, ITK, ERG, GALC, KAZN, IRF8, CREM, TNFRSF6B, FAM177A1, FOSL2, COL4A2, TMED10, HORMAD1, TNFSF8, UBAC2, TBC1D1, FLVCR2, ABL2, HDAC7, KLHL31, TMEM109, FYB1, TRAF3IP3, MMP9, IL1R1, TAX1BP1, BTN2A2, LNPEP, PTPRK, RBM6, TXLNB, SLC34A1, MTCL3, HR, SLC1A5, HOXB2, KDM8, TNP2, RPL37, GCNT2, HPSE, ICAM1, C6orf58, ATP6V0A1, HCLS1, FCMR, DYNC1I2, DGKG, DOCK9, GPR35, TLR10, OR2A4, GPR18, PUS10, EBLN2, NKD1, LTBR, GPR65, PNMA8A, PPBP, PTH2R, ABCG1, IL18RAP, HIBADH, NXPE1, PRRG2, UBE2D3, TCF4, GARIN3, CCR6, RNF217, LMAN2, EDN3, OPRL1, CARD9, PPP2R1B, ATP6V1G3, PKD1, MUC1, PCBP3, IL18R1, NOG, GOLGB1, NOD2, PFKM, IL17A, CISD2, VIPAS39, PRICKLE4, CAMK2G, METTL4, KRTCAP2, FOS, PPP5C, IQCB1, APOBEC3C, PTPN2, PTGIR, BRD7, BDH2, AOAH, NANS, IL15RA, ICOS, CPT1C, IL19, TNFSF15, RO60, UTP25, SNX27, SLC26A3, NSMCE1, TDRKH, PRR7, NEMF, TFF1, TOMM20, IQGAP2, BCL2A1, SLC12A5, IKZF1, DLD, TBL1XR1, IL23R, TUFT1, SLC9B2, GATA3, GADD45A, HGFAC, FRS3, LSP1, PRORP, IRF6, ICAM3

Column: media-6.xlsx-LOLA_actopen_susie_pi-Gene_name
Genes (72): BATF, FOXA2, FOXA1, RFX5, FOSL2, GATA6, IKZF1, TCF12, SMC3, FOSB, GATA2, JUN, SMARCA4, HDAC2, MAFK, ARID3A, NFIC, EP300, ATF1, BCL3, BCL11A, IRF1, MTA3, TEAD4, NFATC1, TBP, HNF4A, STAT3, PML, IRF4, MEF2C, KDM1A, FOS, CEBPB, RARA, WRNIP1, MYB, SPI1, MYH11, MYC, LMO2, CEBPA, TAL1, NR3C1, STAT5A, EBF1, ATF3, RUNX1, FOXM1, NCOA3, MEF2A, BHLHE40, GATA1, TCF7L2, BRF2, USF2, TCF3, POU2F2, VDR, BDP1, ESR1, AFF1, NCOR2, REST, STAT1, FOSL1, NR2F2, ATF2, AR, RUNX3, TBL1XR1, GATA3

Column: media-8.xlsx-ILC3_and_CD4_suppl_table_priori-Gene_Name; media-8.xlsx-ILC3_and_CD4_suppl_table_priori-Ensembl_Gene_ID
Genes (145): BTN3A2, SLC49A4, IL2RA, MYC, DYNC1I2, IL18RAP, BTN3A1, PPP5C, TYK2, PTPN22, ZBTB38, CPT1C, HCLS1, NFKB1, INO80D, ATP6V1G3, RMI2, TNFSF4, GPR183, IRF6, IL1R1, TRAF3IP3, UBAC2, ICAM1, VIPAS39, TNFSF18, IFNGR2, COQ8B, SATB1, DHODH, IFITM2, MIX23, CARD9, TAF8, RORC, COL4A2, GCNT2, TNFSF8, BATF, GPR18, FOSL2, SPTLC2, RIPK2, IKZF1, TSC22D1, CCND3, ANXA1, KLHL31, METTL4, MMP9, RBPJ, CISD2, MACF1, IL19, PRRG2, TDRKH, PRICKLE4, SLC39A8, SLC9B2, TNFSF15, UBE2D3, TMED10, BYSL, OAZ3, IL33R, CLN3, LTBR, FRS3, ZHX3, ATG16L1, THEMIS, LGALS8, NEXN, RBM6, CGN, IL10, CD244, PTPRC, VMP1, METRNL, IL12RB2, IQCB1, FDX2, PSMA6, BTN2A1, NEK9, SLC12A5, DDC, USP49, ERAP2, ICAM3, GALC, SMAD3, NDUFS1, PTGER4, ICAM4, NCF4, C7, GPR65, DOCK8, CREM, TOMM6, SPRY4, BDH2, MRPL9, MAP3K8, GPR35, IL15RA, MRPL4, IRF1, CUL1, GNPDA1, MED20, PIGV, GOLGB1, UBE2V1, POGZ, SLAMF8, EDN3, CCR6, TNNT3, MUS81, PRDM1, IL1R2, SBNO2, LNPEP, EAF2, IRF8, CIITA, PTPRK, IL18R1, FOS, FCMR, NDC80, AHSA1, CFL1, PLCG2, TGFBR2, TSPAN14, PTPN2, GADD45A, RAD51B, BTN2A2, RPL37, RBM17

Column: media-9.xlsx-Prioritised_genes-Ensembl_Gene_ID; media-9.xlsx-Prioritised_genes-Gene_Name
Genes (147): CISD2, RIPK2, IL10, AHSA1, PRRG2, METTL4, KLHL31, METRNL, IRF8, DOCK8, NEXN, RMI2, SATB1, IL2RA, PRICKLE4, IL1R2, SBNO2, BTN3A2, RAD51B, IRF6, FOSL2, POGZ, CREM, RORC, SPRY4, ICAM1, GADD45A, IRF1, GPR65, CPT1C, IL18R1, MIX23, COQ8B, TSC22D1, INO80D, IFITM2, IKZF1, CCND3, ERAP2, RBM17, IFNGR2, TYK2, ATG16L1, DDC, MRPL4, MYC, MMP9, IL1R1, RPL37, SLC12A5, TMED10, MACF1, CUL1, VMP1, TRAF3IP3, ICAM3, TOMM6, SPTLC2, RBM6, LGALS8, PIGV, TNFSF8, ATP6V1G3, PTPRK, BYSL, CD244, FCMR, CCR6, THEMIS, TDRKH, TGFBR2, SMAD3, MAP3K8, ZHX3, TNFSF18, SLC9B2, IL18RAP, PTPN2, GALC, OAZ3, TNFSF4, CARD9, BATF, IQCB1, COL4A2, ANXA1, UBE2D3, MED20, CGN, NFKB1, GPR183, ZBTB38, BTN2A2, SLC49A4, IL12RB2, IL15RA, LNPEP, DYNC1I2, NEK9, CFL1, JAK2, USP49, FOS, HCLS1, PSMA6, VIPAS39, CIITA, NDC80, TSPAN14, UBAC2, SLAMF8, FDX2, PLCG2, LTBR, PTPRC, NCF4, ICAM4, RBPJ, IL33R, SLC39A8, TAF8, GPR18, TNNT3, C7, GCNT2, PTPN22, PPP5C, EDN3, DHODH, UBE2V1, IL19, BDH2, MRPL9, BTN3A1, BTN2A1, TNFSF15, PTGER4, PRDM1, FRS2, GPR35, NDUFS1, MUS81, CLN3, GNPDA1, GOLGB1, FRS3, EAF2
